Paper: PMC12132246 (part 9 of 10)
Source: Rummagene, which extracts columns of genes from supplementary tables. Genes are given as human symbols even where the study used another organism, and not in the table's order.

Column: media-3.xlsx-LibraryDIA_Spectronaut-Supplemental_Data_S2_Quantification_evaluation_LibraryDIA_Spectronaut_MBR
Genes (2440): CHMP3 SAMHD1 CRIP2 LSM14A GGA1 VPS36 SHMT2 RNF20 VPS52 PTGES2 TBL1XR1 FLNC RPS20 F2 IPO4 SDSL MYEF2 PIN4 PURB BSG PSMB1 MTHFD1 TUT4 EIF2B3 RPS9 FDPS TPR CRLF1 UBE2E1 PCNP HSPA2 KLC4 BCLAF1 CFDP1 CHD4 NOP2 CPOX TFG SUGT1 TRAP1 GBA1 COG7 NUP133 GIT1 C9 OXR1 ACTR10 CSNK2B PPP2R2A LASP1 MMP10 NFKBIB APLP1 PARVA PPP4R1 PSMA2 CCDC6 HMGB1 TKT RRM1 ANAPC7 DTD1 NPM1 CUL1 ALAS1 RAB3GAP2 IGFBP4 MAP3K7 RDX GDI1 DCAF7 RPL23A UBL4A CNOT3 BPTF HMCN1 ILF3 GLA PTP4A2 PCK2 RRP12 CDK17 COMMD8 USP8 UBTF FBXO22 IGFBP3 NAA15 GDI2 UBE2V2 DOCK1 GPHN RBX1 CRMP1 DLG1 TCP1 RBMXL1 ARF6 MSH2 SAE1 EEF1A2 ZC3H4 ITPA SNX9 HSP90AA1 VRK1 PSIP1 DKK1 BRD9 RPAP3 AAR2 MPRIP ASRGL1 YWHAE CSE1L BUB3 TPP1 RIF1 SORD PPP6R1 PSMF1 FKBP4 MRRF HDAC6 SNRNP200 RPA1 PSMA7 DHX57 ATP6AP2 AGAP3 MARS1 PPT1 OLFM2 CCT6B ACIN1 PAICS SEMA4C PUS1 SFPQ TM9SF3 YTHDF2 ANGPTL4 IDE SRPK2 PITPNA POLR1B NCBP2 PRP4K AMPD2 SZRD1 TBC1D9B UBE2Q1 BASP1 DRG2 EIF2S3 LAP3 PTPN11 PRPF4 XPOT SCAMP3 RSL24D1 MACF1 PA2G4 GGA3 FAM91A1 GET4 UCK2 LUC7L NCK2 THSD4 SBDS MDH1 CTSB PSAT1 PYM1 VTN LRRFIP1 DST GAPVD1 PPP5C DNAJC17 CCT3 DNM1L SF3B2 TRMT61A PRPS2 DDX5 WDR33 HEXIM1 ELAVL1 LAMC1 PRIM1 SND1 TARS1 NUDT9 ZYX TRIP10 PSMB4 IGF2R DYNLL1 SRSF2 ZFAND6 KDM3B ACOT7 SNRPA OVCA2 LONP1 GABPA PPP3CC DDX21 NCDN MRC2 THOC2 ITSN1 BUD31 MPG PFN2 PSMA3 MYH14 ALKBH5 RCCD1 G6PD SEC23A PCBP2 SPAG9 CORO1C EDC4 COPS2 PKN1 ATG3 RCL1 RPIA NUMA1 RIPK1 FERMT2 NONO SRI TIMP1 MDH2 CPSF6 YAP1 IDH1 FUS CSDE1 AP3M2 BOP1 QTRT1 EDF1 CRYL1 AKAP8L CARM1 GNB2 SKIC2 SNTB2 NCAPD2 MOV10 AARS2 TUBB2A NACA LIN7C MBNL1 BTF3 PAIP1 RBM26 SMU1 CAPRIN1 ZC3HAV1L ANXA5 LDHB SNRPD1 TBCE CAST NUDC ACAT1 EPHA7 HYOU1 NEDD1 GALNT16 SPG21 SAFB2 PIN1 DARS1 TPI1 TPD52L2 DCPS AP1B1 HMGA1 EIF4A2 HS1BP3 PBDC1 PDRG1 C1orf174 ALB PSMB6 ADH6 QKI SOS1 TKFC HIBCH LMNB1 LSM2 NME1 FUBP3 SSB HADH PLCG1 RPS11 USP15 VPS26A RAB5C CD81 ENSA COPS4 HDGFL3 GPRIN1 GTF2F1 CHPF PGAM1 CPSF3 SRRM1 RAB2A HSP90B1 COMP GARS1 RRP9 MCAT STMN1 GPALPP1 GTF2I FMOD CAP1 EXOC4 GSK3A HMGB3 WDR82 MED20 SMARCA5 TP53BP1 EP300 PYGM UBAP2L PPIB MASP1 CRKL CBX3 HK2 ATP6V1E1 NTRK3 GMPS AP2A1 AIFM1 RPL10 DNAJA1 PSME2 PSMD4 RRAS ISOC1 PLXNB2 ARMC1 SRRM2 DPP3 UBE2L3 PDIA4 SMARCC1 LRRC59 PAFAH1B3 ACTA1 RPS3 AKR1A1 MAT2B PLOD3 GALK1 PTPRZ1 CXCL6 ZC3HAV1 GCA POLE3 PSMB2 BAG3 METTL5 NMD3 TSSC4 RHOG HGFAC SH3GLB2 HNRNPR OPA1 CERT1 TBC1D23 ARIH1 G3BP2 COPS5 OLA1 CTSV RNPS1 CLASP2 MRI1 PSMD14 RAB5B SNRPC HDGF ADGRL1 LSM3 GFUS GNPTG IWS1 CRK ANG ABR F10 SAP30BP PGAM5 TPP2 WDR89 ABRAXAS2 IGF2BP2 STXBP3 DCTN1 NAGK RPL23 IPO9 RPS5 QSOX2 LDHA WBP11 PMM2 MVB12B YKT6 MRTO4 TENM3 COMMD1 TIAL1 ATG16L1 CAPZA1 AP2B1 EIF2S1 DPH5 KRT1 ATXN2L TOMM20 PES1 LCAT SIN3A DCK DHX36 OGA OGT HSPE1 CRLF3 SUGP1 RPLP0 TNPO3 COPS7A BLOC1S1 CC2D1B RBMX WDR77 DDX1 STIP1 RANBP1 APOB CSTF2 PRKAR2A MYO18A IAH1 CIRBP ARFGAP1 COPB1 MAPK3 PPA1 YTHDF3 SMARCB1 SERBP1 SEC16A AIDA TBC1D13 QARS1 EIF1AX SIRT1 RPL10A PRKACA GOLGB1 KPNA3 HMGB2 PPFIA1 PSMC6 EFTUD2 RBBP7 WDR70 OGFR TLN1 NRAS HEXB PSMD6 CENPV C12orf57 LFNG TBL3 TRIP12 PMVK SCAF4 EIF3L ZFAND1 FN3KRP GNAI2 RARS1 NSF GOLGA3 XRCC5 CNOT1 UBA3 RALBP1 KLHL40 PFDN6 TAB1 PRDX1 TG FBL UFL1 UBA1 ALDH7A1 COPB2 ARHGEF11 SMS TP53RK SERPINE1 CKMT1A HINT1 ARHGAP1 NUP54 UCHL5 ACO2 EIF4E SLC39A6 PKM SDF4 EHMT2 TWF2 TRMT1 EIF2A SRRT ZFPL1 UBE2I NIBAN2 TTC5 ISG15 SNX17 MAPKAPK3 UBE2S POLD1 PHACTR4 POLR2E ANP32E PPP2R1B ETFA KIF1B COPE DKC1 CYCS PRDX5 DDX18 PSMD2 SWAP70 ATP6V1C1 TGFB1 ASMTL RAE1 NAPA RTCB DNAJB1 NUCB1 ACO1 HSPD1 SORBS3 APIP PSMA6 MTA1 KIAA0319L RPL22 PPP1CA THRAP3 WDR1 WDHD1 SMARCD2 PRMT3 ITGB1 RPS12 UBAC2 SKP1 TOMM34 IPO5 DCTD TSG101 CCN2 KBTBD11 C4A POSTN LARS1 ABCF1 ESD CFAP20 CPSF7 ARPC2 VARS1 ENAH PLRG1 NAA50 RPLP1 VPS13C STRIP1 AAMP GMPR2 HOXB4 ISYNA1 RUFY1 TSLIG3B MYADM BTF3L4 DNMT1 GRWD1 NUCKS1 HDAC1 GSR KPNA6 RBBP4 EIF1AY RGMB PRKAA1 HSPB1 MCM2 SNRPB2 TUBGCP3 YES1 DAZAP1 SMAP1 CSNK2A1 CNP ELOB AP1G1 GDF15 ADAMTSL4 SART3 ACSS2 SF3B5 SORBS2 RPL31 SRR NELFB VPS37B EML1 VPS29 SEPHS1 SMAP2 POLR3C RPS18 EIF4B CNN2 GRB2 CAT RABGGTA SMG8 CDK1 PRKAR1A MED23 AKR7A2 HSPH1 KTN1 PPCS NUDCD2 RPL8 SLIT1 OSTF1 RPL12 MTDH AP3D1 SMARCC2 CSTF3 ZFR TALDO1 OSBPL1A ABCE1 ACOT13 MTMR12 TBC1D15 HNRNPUL1 CCT4 MICAL1 CHMP1B JPT2 EIF3G ATL3 ACTR1A MAPRE2 NPEPPS POLA1 VPS45 NUP50 SCLY RNF7 EIF3K METAP1 COL5A1 RBM15 AP1M1 COPG2 PGD TACO1 MATR3 IPO13 PPA2 CARS1 ACTC1 SLK EIF3A DDHD2 CUTA EIF4G3 F5 EIF4A3 ARPC4 YEATS4 CRIM1 MAP7D1 UTRN XRCC1 NAE1 DNAJC8 WASHC3 GAK GALE FAHD1 DPYSL4 ANKFY1 VAT1 NCKAP1 ICAM5 ANGPT2 BCAR1 GSTM3 SNX2 NPLOC4 PPP1R14B CTPS1 UBE2R2 DNAJC7 MED4 CUX2 HSPA5 XRN1 PSMD1 TRIM33 F9 CCNB1 EIF4G1 THOC5 TOX4 SUMO1 RTBDN CHMP4B XRCC6 AHNAK PDXK RPS27A EXOSC6 ADISSP PPFIBP1 FKBP10 AGRN LSM8 ARL3 ARFIP1 EEF2 EPN2 TGOLN2 ATIC TARDBP ZNF428 TBCA DUSP3 MAP2 ABHD17A FARSA OCRL TK1 PFKL TCERG1 KIF5B TRIM28 LAMA5 TUBB6 RCOR1 STAT6 NUP88 HSP90AB1 PLAUR CLIC4 SLC38A10 BMP1 PBK HNRNPC DTYMK VPS4B RPL15 SLC1A5 AP1S2 DDX46 MAP2K1 ENY2 POLR2H PRPF38A HNRNPM COL11A1 EZR NDUFA8 HNRNPA1 ATP6V1B2 ARHGEF7 XPNPEP1 RACK1 TRIOBP CCDC43 RTN4R NUDT4 PAK2 PAXIP1 MCMBP OTUB1 KIAA1143 TMPO EFHD1 SEC24B ZNF622 TUBB TBCB PPIH ARRB1 HNRNPU PPWD1 SLC3A2 CD2AP H4C1 RAB3GAP1 UFD1 YWHAH SERPINH1 TNPO1 SLC7A5 ADAMTSL1 UBE2O TLE3 CHST14 PFKM NT5C3B CHAMP1 TTC23L ZNF706 LIMS1 NT5C2 HNRNPD YWHAG XRN2 PPP1CC C7 EIF2B1 AGFG1 COPG1 CHMP1A CMPK1 GCLM KARS1 EIF2B5 TP53I3 PIK3R4 GALT TFIP11 WBP2 GPC3 EIF6 GDF11 FGFR1 VAV2 FXR1 PAM RSF1 PLPBP SLC6A17 SH3PXD2B DNAAF10 RAD21 EHD1 MOB3A GC UPF1 PRRC1 CNDP2 METAP2 CSRP2 HCFC1 FTSJ1 SEC23IP HK1 STAT1 EIF5A BUD23 SEPHS2 GSN AP1S1 PSMG1 THBS3 PANK4 EXOSC1 TOP1 RBM4 IGF2BP1 SMYD5 TOM1L1 RPS8 ATXN10 THYN1 RPL5 SEMA3C GSTO1 OTUD6B RPRD1B HNRNPL RPSA CDK5RAP3 PTPRS IRGQ TDP1 CORO1B PPM1F GLMN FSD1 QDPR CCT7 TXLNG GALNT2 QSOX1 RNF2 RPL9 TGM2 RAB7A POTEI MAPK1 CD9 PHF14 CASK CCT8 RNPEP STAT5B UBE4A TIA1 EEF1A1 COPS8 BAG2 ARPC5 WDR43 MFGE8 SRSF11 MIF4GD KIFBP KLC1 SNF8 ERVK3-1 GRPEL1 BMP4 NLE1 COL6A2 PRPSAP1 SIRT2 IRF2BPL MARCKSL1 CUL4B PRPF8 CLUH ANP32B DBR1 LRRC40 CBFB TES ZC3H14 NHP2 ZC3H15 TCOF1 LYPLAL1 COPZ1 SCRIB ATRX INF2 KPNA4 LTF CELSR2 HDAC2 BZW1 RTCA BRD2 IST1 PPAT PRKG1 SUPT5H SYNE2 GOLPH3 FLCN BROX HPRT1 NSUN2 POLR1G PAFAH1B2 TUBB4B NAP1L4 VPS51 ASNS PWP1 KDM4A FN3K GET3 DEK YWHAQ AIMP1 TXNRD1 PRDX4 IGFBPL1 GSK3B NOLC1 MDK EIF2B4 PLS3 HDLBP C3 RAP2B STEEP1 DNM2 SRSF7 RPL7 FCHO2 VCL VPS28 MAVS PSME4 LUC7L2 DCAF8 TJP1 COTL1 AK2 ARPC3 CHERP SRP54 PDGFC PCOLCE2 HNRNPUL2 EPHA2 RPL27 YARS1 RABEP1 RPS3A EXOSC10 SMC4 OLFM1 PRRC2A GNA11 RTN4RL1 SUMO2 LRRC47 PTRHD1 PGGT1B GLIPR2 CSRP1 DHX9 DPYSL2 SNX1 DUSP12 MCM6 CLU KIF1A ADAR CUL4A ATP6V1F CELF1 RNASE4 RBM10 COIL SNAPIN GNAS SNX3 SPAG7 GTF3C3 APLP2 NUDCD1 IFT27 PUM1 WDFY1 ADAMTS7 PLEC RAB6B AARS1 APP DPYSL5 KRT5 B4GALT3 NME1-NME2 USP24 PSMD12 FKBP3 MAPT LMNB2 AHSG SF3B3 PPIL2 COL2A1 HBB TRA2A RO60 PEF1 PSME1 RPL36 SAAL1 FXR2 CUL2 HSPA8 NUDT12 NOP14 KHSRP ACTL6A PEBP1 CXCL3 CTNNBL1 DIABLO GNG12 GNL1 SEC24C DPF2 UFM1 CDK6 EIF4A1 LMNA USP10 ADSL CCT6A CAP2 GNB4 UPF2 CFL2 DYNC1LI1 CTR9 YBX1 SKIC8 TXNL1 FMR1 CNOT4 MKLN1 ADAM10 C5 STXBP1 DCUN1D1 RBM12 DPP9 MED18 HAPLN3 RALY NFXL1 ATP1A1 VAPA PABPC4 ECHDC1 XPO1 SMC2 ENO1 PPP2CA SEC23B GATAD2B P3H1 EEF1D FMNL2 MSH6 ANXA6 NUP62 RUVBL2 SARS1 SUPT16H LAMB2 ALDOA RFC4 PRCC GAR1 SMC6 ABI2 PDCD5 RAB4A NEO1 GAPDHS HSPA14 RPL6 CSTB MED11 NUCLEOLIN EPS15 DENR LRRC20 MTREX MON2 WFS1 TMOD3 FHL2 GART TAF8 CDK2 NHSL1 GALC ILKAP ARID1B WDR45B COCH MAPK14 RBM39 GGPS1 NRG1 SRP14 UGDH PSPC1 COMMD6 WDR47 DCTN3 RAB35 NRBP1 LEO1 SETMAR MMP15 MYG1 PRDX6 LUM CCDC80 PACS1 CAB39L POLR1D ESYT1 LZTFL1 CAVIN1 GTF3C2 SERPINF2 ARHGAP12 HNRNPH3 ANXA2 TTI1 CBL HNRNPK ECPAS COMMD5 GEMIN5 GCFC2 UBE4B NHEJ1 CHMP5 STAT3 KRT9 CDC37 UGP2 BYSL CRYZ CNOT9 SHMT1 FBLN1 NARS1 HMOX1 RPL13A DHRS11 MED15 IRF2BP2 CTNNB1 SF3B1 GLRX3 CCAR1 MACROH2A1 DACH1 PSMB3 MTA2 WNT16 RPS14 STARD10 B3GAT3 M6PR RBM19 TSN MOB4 PPP1R12A UMPS LDLR MMP2 CCDC88A TMA16 CCDC9 MCAM CSNK1A1 PCID2 RAB14 C11orf68 NSMCE4A NOTCH3 IGFBP2 USP7 EXOSC5 MAT2A PALLD STRN3 PSMA1 WASL LRBA CHRAC1 NDC80 AP3S1 LTBP1 CAND1 DCTN6 NT5E EPRS1 FLNA SRSF9 CCT2 LOXL2 CAND2 APOE BABAM1 CACYBP RPS25 DDX6 THUMPD1 TIMM13 MED25 RPL4 TRIM21 SNX6 ALDH9A1 PRPF31 PCYT1A SUPT4H1 TSC22D2 GAMT SF3B6 NFYC CLPB SNW1 PPP1R7 HOOK3 SERPINA7 APOH RAB21 DHX16 NCBP1 ARPC1A COL5A2 ACTR3 BLVRB LTBP3 RFC2 LGALS1 ADGRG6 NCAPG ACTN4 MYL6 PHF5A TBPL1 MTAP SEPTIN2 PTPRF MAP1B AGO1 CLIC1 WNK1 RPS29 PSMD7 EIF5 PREP HP1BP3 PPID DDX39B LYN SMARCE1 SNU13 HUWE1 TXNDC5 CHEK1 PLAT B4GALNT1 DNAAF5 ACACA AKAP8 CARHSP1 ARHGAP27 PLCG2 UPF3B PDCD10 PSMA4 CSTF1 A1BG HSPA4 PSMC4 EXOSC7 CHAF1B CCNK TUBB1 ME2 COASY ITIH3 TUBB2B JUP RAC1 SEPTIN9 HTT RRAS2 BANF1 EWSR1 SNX8 C17orf75 RPL35A RPL24 RRM2 RAD50 PICALM FAM50A A2M PARP1 CWC27 DMAP1 PRKDC PDS5A GNPNAT1 PML HNRNPA3 DR1 IGF2BP3 FJX1 RPS10 EIF5B RPL14 XRCC4 EML3 PYCR3 RPL13 LNPEP POLR1C MBTPS1 NUF2 PRPF39 GPI RAB5A DUT NSFL1C SNRPD3 DCAF16 GCN1 NOP10 BLOC1S2 LSM4 RPS6KB1 PAK4 EEF1E1 AGL TUBA1C PPP1CB UBFD1 PITPNB TATDN1 HEBP1 ABCF3 HSPG2 ZNF326 TAGLN2 GABARAP PPIA SEC24D PLAU CDKN2AIP CAMK2D CDC40 DCTN4 GOT2 KPNA1 ROBO1 SGTA PCMT1 UBA6 PRMT5 MPST NECAP2 PARK7 TRMT112 TWF1 FAT4 MGMT AP2M1 F13B YPEL5 FGF20 FAT1 NUDT3 SEMA3D GPD1L STAMBP IGFALS PACSIN3 CASP3 NOP58 EIF2D PDE12 DSTN GRN PSMD8 LARP1 DAG1 RPL27A GABARAPL2 AFP PRPF38B MON1B LTBP4 EPHA5 TFCP2 MRE11 ACTBL2 COL6A3 SNRPA1 SLC39A10 ATF6B PAAF1 RAB10 FGG MTMR6 NANS BABAM2 NCSTN SRP68 SCFD1 EIF3H BCCIP AASDHPPT NAP1L1 PRPF6 CLEC3B GINS4 AVL9 PPP2R5E LYPLA1 RANBP10 RPS16 ZRANB2 DIS3 PFN1 STK26 STX12 NDRG3 S100A4 HNRNPA0 HMGN2 SERPIND1 CHID1 PLAA SHTN1 DHX15 GLOD4 RPS2 EIF3D RPL11 AHNAK2 RPL18 XTBD1 ASPSCR1 RCC2 RANBP9 DYNC1LI2 DHX29 RTF1 ACAP2 SPTAN1 RFX1 EIF3J ROCK1 CHMP2A POGZ SMARCD1 TRIO GTF3C5 HSPA4L NUFIP2 UBXN4 BAZ1B STX7 NELFCD ADSS2 RAB28 BAIAP2L1 CDC42BPB RTF2 CAPN1 RAN CPSF1 GINS1 CTNNA1 DIS3L2 EEA1 CASP6 ABI1 CKB CWF19L1 CNBP ADNP ZMYND8 EMG1 TXN SEMA3A RAP1B BCAS3 GNB1 ATG7 CTDP1 RPA3 WTAP CIAO3 WIZ LRCH3 MANF COMMD3-BMI1 AKAP12 CLSTN1 RBM25 PPP6R3 HEATR1 SDCBP PAFAH1B1 CLINT1 RTN4 NUTF2 SEC13 NME3 INTS4 SRP9 PAXX TOMM70 ARFGAP3 IGSF8 MVP RPS15A CTTNBP2NL SERPINC1 COL6A1 TTLL12 MID1 RAB11B H1-10 ACLY RABL6 PHGDH PDCD6IP PRPF19 FAM3C PRPF40A HSPA13 HARS1 ATP6V1A CARS2 SLTM GBE1 SHC1 SH3GLB1 PPP1R21 IMPDH2 EPN1 RPS4X USP11 DLD CKAP5 WIPF2 PLOD2 ACBD3 PSMD10 B4GAT1 CPNE1 MORF4L1 MCM3 APEX1 GLO1 MET WASF2 ANK3 POLR2C PPIL4 EXOSC9 GPX3 STK4 VIM NHERF1 CSTF2T SYNCRIP RBM3 PELO ARCN1 GASK1B PPME1 CAPNS1 EXOSC4 THOC7 USP48 NOAZFP PSMD3 METRNL HABP2 SIRT6 MYO1C PTGES3 PSMB5 CPSF2 COPS6 LUZP1 GTF2F2 USP9X SERPINF1 VPS35 PGLS PSMD11 EIF4E2 STK24 SEPTIN6 TPT1 GFPT2 NHLRC2 AAK1 RNF25 PSMB7 SUPT6H AIMP2 FOXK1 SMG1 NADK SCYL1 PSMA5 UHRF1 RPL7A CXADR NCOA5 PUM2 CBX5 EXOC1 NRDC CAD BZW2 MT2A NOP56 DYNLT1 INTS13 FAM20C SCYL2 PYGB THOC1 GPC1 PPIL1 ERI3 MCTS1 UBR7 SF3A2 EDC3 TRIM25 MT1X COL12A1 MED1 TSLIG3A PLCB3 ATP5F1B ATP6V1H ADK LSM12 UNC45A CCDC12 TUBB4A MYH10 PCNA UBE3A OTULIN KLC2 EIF3E WDR36 USP39 VAC14 HEATR3 ATG5 C15orf40 ADAT3 PGM3 NUP93 ZC3H13 PSMD9 SF1 GNA13 PLTP EEF1G PFDN5 PLS1 LCMT1 SUB1 SH3GL1 RNH1 GATAD2A DRAP1 CTPS2 EIF2S2 RMDN1 POLR1A KLHDC4 PELP1 ITIH2 PRPS1 VBP1 ACAT2 MAP1S DNAJA2 EML4 ARL6IP1 BRCC3 MCM5 MVB12A ALDH1A1 BORCS5 ARHGAP17 CDC27 NUDT21 SPIN1 FBXO2 DDI2 STAM2 IPO8 TSNAX NAA10 CA11 ZNF207 CDV3 HNRNPH1 EGLN1 LRSAM1 EXOC7 MAPRE1 DDB1 MIF TXLNA RPS13 PPP1R10 RANGAP1 RPS6 RPS7 ARFGAP2 CCDC97 MAGEA4 VPS26B CLTB THBS1 ECM1 SRM SEMA3F GANAB AHSA1 UROD PPM1A GNAI3 MAPRE3 FEN1 FIS1 KPNB1 NXN ANXA11 DCXR PTPN23 FNBP1L PPP2R5D ERAP1 NUP155 GGH NIBAN1 INPPL1 TAF15 MMP14 SACS VASP EXOSC8 XPO7 HSPBP1 CIAO1 COL1A1 OSBP UBE2T SEPTIN8 APOM PCBP1 RABGAP1 BLVRA MSN PPP6C RPS21 SYMPK ST13 S100A10 RHOC CDON MYH9 MGAT5 IARS2 KHDRBS1 PSMD13 APRT PPIF FKBP5 PRDX3 ESYT2 KDM1A DPH2 MTM1 PAF1 SMC1A AHCY BRD4 VTA1 RPS23 TPM3 HGS HMGCS1 DNPEP PFDN1 ELMO2 HAT1 HPF1 SF3A3 H1-5 AK1 AP3B1 PRKAG1 TMA7 ACP1 EPB41L2 ARHGDIA PFKP CLASP1 PLIN3 ERP29 PUF60 ST6GAL1 NUP58 LPP UBR4 NMT1 DDX39A GAPDH YBX3 PRPSAP2 STAM GNE SSRP1 TTC9C SNRPE SRSF3 PIK3C3 GRHPR RBM8A ASH2L AP2S1 TGFB2 DYNC1I2 PGK1 PIK3R1 MAD2L1 SEC31A MAPK9 CS TAF10 PLG MMS19 U2AF2 PKN2 HSPA9 PAIP2 ELOC USO1 PSMC5 ITIH1 FBXL18 NELFE LRP1 GTF3C4 BORCS6 WDR4 YWHAZ PGM1 UQCRC1 ELAC2 HECTD1 TENM2 DUS3L ZMYM3 RECQL PPP4R2 KNG1 ELP2 WDR5 RPL21 MGAT1 USP14 GSTP1 FLII BLOC1S3 PDIA3 TFRC FSTL3 CST3 PAPOLA COPS3 CLTA SGF29 ACTR2 NAA25 SPTBN1 EFHD2 RTRAF STAG2 CIP2A GFER GTF2A2 AFDN PRRC2C RELA FSCN1 BAG6 CUL5 RAVER1 LANCL1 RPUSD2 RPL18A LRRFIP2 ANK2 COL1A2 MEAK7 COL18A1 PSMC1 NAMPT HNRNPDL ANTXR1 TRA2B NPM3 UBE2Z RBBP5 HMGN1 CYRIB RPRD1A CBX1 XPO5 COG4 PDLIM7 CDC42 PALM ADH5 PPIE ERH SSU72 KRT10 UBA2 SRSF1 PSMG3 STRN LSM6 CAB39 LSM7 LYPLA2 RPL35 CUL3 DNAJB4 CLEC11A UFC1 CCAR2 ALDOC DDX42 SETD3 NUDT2 SRC COL3A1 RRBP1 EEF1B2 EPS15L1 PPP2R1A SIRAL1 EED FASN PFAS PLOD1 PPP4R3A CD109 PRIM2 HLA-A ABHD14B GFPT1 COPA SF3A1 U2SURP CFL1 CSK DRG1 UCHL1 PM20D2 KATNAL2 NASP SHOC2 PSAP TUBA4A SMCHD1 ARL8A CMAS EIF4G2 NOTCH2 C1QL4 HDGFL2 PLP2 NXF1 GPKOW IGF2 TIGAR USP5 SEC24A UXS1 UBQLN4 TRIP13 RNMT RPS24 CAPZA2 IREB2 CORO1A RUVBL1 UBQLN2 ARL2 ZW10 PDCL3 RAB6A RPL19 FUBP1 CAPN2 PCM1 PARVB GNAI1 CLTC RSU1 SNRPD2 PTBP1 AGO2 RNASEH2A TGFBI ADGRL2 NUDT16 PDLIM5 POLA2 USP19 ACAA2 LRWD1 CDK5 ACTN1 HSD17B4 SRP72 PAPSS1 CLNS1A VPS26C SF3B4 EIF3F FTO ITGA5 MVD H1-0 IPO7 ANKRD17 RANBP2 MDC1 TUBA1A RPL3 WDR13 PFDN4 EIF3I DCTN2 RPA2 PACSIN2 GSTK1 GLG1 UBLCP1 DOCK7 RANBP3 PBX2 NIT2 WDR48 DIAPH1 TTC1 HMGA2 SEPTIN10 RBM17 G3BP1 ARID1A MTOR RNF123 TAOK1 FKBP1A MMP11 EXOSC2 FGB PDCD6 EIF2B2 SLITRK6 ATP6V1D RHOA SNX5 ARL8B SNX12 HNRNPA2B1 MAP4 FARSB STRAP RCC1 TOP2A CNN3 TBCD SNRNP70 MRGBP RPL30 METTL3 HGH1 RNF114 ARPC5L BDNF CMTR1 IGBP1 SCPEP1 NAA20 METTL1 RPLP2 METRN TOR1B TFPI SLFN14 UBE2M WARS1 KIF11 THOP1 ELP1 DDX3X ADGRE5 HNRNPF CCDC22 PABPC1 SNRNP40 NACC1 AP3M1 PARN SNX27 MTMR9 SPAG5 BRK1 COG6 UBE2N CHST3 MCM4 NEK9 CHEK2 TRMT5 S100A11 GPN3 FLNB CUTC MAPK11 SERPINB6 MST1 ENO2 GSPT1 CLIP1 PSMG2 IFIT5 ANXA1 NUP205 MAP2K2 KIF21A QRICH1 TBC1D5 ECHS1 PSMC3 DNAJC9 THOC6 IQGAP1 LUC7L3 HNRNPAB WASHC4 DNAJC2 PYGL EHD4 ALYREF ETFB DIDO1 DBN1 TMOD2 CCT5 PCOLCE POLR2B CFAP251 COPS7B ARID3A DYNC1H1 PTK7 PITPNC1 MPHOSPH8 ELP3 TLE1 DDX17 RAP1GDS1 ROCK2 RPS19 POLR2L KRT2 ABCF2 FARP1 TMEM132A RALA ETF1 BAX TIMP2 CAPZB POLR1F TOP2B UBE2K SPAST EIF4H LGALS3 CHORDC1 ARHGEF1 SMAD4 GIPC1 FLYWCH2 AIP HNRNPLL CALB2 PUS7 ITIH4 TRAPPC3 CDC73 SNRPF DDX23 CCDC25 RSL1D1 EFEMP1 POLR2A SRPRA ATP6V0D1 MARCKS EIF3M UBQLN1 SMC3 CHST7 HIP1 SPR CYFIP1 CHIA APPL1 NELFA ADRM1 EIF3B GYS1 API5 GPS1 EXT2 ARF5 TCEA1 NF2 ILF2 TUBGCP2 L3HYPDH DDAH2 ARF4 RPL29 BOD1L1 SEPTIN11 GIGYF2 PDLIM1 PNN ILK UNK CIAPIN1 NUP214 BPNT1 NIT1 VPS35L PDAP1 RIC8A SEC22B PSMC2 VCP LAMB1 PRMT1 CTBP2 RFC3 GMPPB TUBB3 MCM7 CTBP1 RPS26 SMG9 SBNO1 HIKESHI FN1 PHF6 YLPM1 PSMD5 ATG12 IARS1 HERC4 PDIA6 ATP5F1A PTK2 KPNA2 AP2A2 BECN1 IMPA1 OSGEP AQR TAX1BP1 CHST11 CMC1 DBNL LARP7 SKIC3 SAFB TIPRL GYG1 PFDN2 PPM1G RAB1A THY1 PPP1R8 VPS16 OGN PDS5B SEPTIN7 TBCC PSME3 ARPC1B ANKRD40 SMARCA1

Column: media-3.xlsx-LibraryDIA_1__DIA-NN-Unnamed_5
Genes (2194): HNRNPK TUBA1C PSMA4 IMPDH2 PRPSAP2 TOM1L1 CHMP2A TENM2 RNF114 PFDN2 RTN4R DDX42 LDHA PCMT1 VPS51 HMGA2 EIF2S1 PLAU CUTC ARHGEF1 PHF5A FMOD CFAP20 PFN2 FERMT2 MCM6 LYPLA2 SRSF9 AHCY NUMA1 ALS2CL DDX39A HNRNPU HNRNPM LAMP1 OTUB1 ACOT13 NF2 EIF4B PSMD14 CACYBP RALY NAP1L4 C5 OSGEP METRNL PLEC COPS2 PARVA SEMA3A SMARCD2 EIF1AY BLOC1S3 RRM1 AQR RCL1 FKBP1A HEXB PELO IST1 MCM5 ATP6V1C1 OSBPL9 SLC3A2 PLRG1 XRN2 CKAP5 RAB14 PCBP3 IPO8 PSMB1 SF3A2 YBX1 CPSF2 G6PD ENO2 TSLIG3B SRP54 TTI1 AP2M1 ACSS2 CFI EPN2 RABL6 RPS27A WTAP ALYREF AP2A2 STAG2 PPIL1 SCRN1 NACA CLEC3B UBE2M GCLM PDIA4 SF3A1 DCPS CNN3 AP3M1 SF1 HDLBP HAPLN3 STK26 F13B CFDP1 ASNS PDIA3 FOXK1 TJP1 GRB2 KPNB1 TRIP10 HCFC1 CSTF1 FDPS PPIA CSNK1A1 SLFN14 PSMD9 HNRNPUL1 BRD9 S100A11 ADGRG6 SH3GL1 LTBP1 CST3 NUP133 RPS23 SPTBN1 MT1X AIP PSMA2 NRF1 RAB6A KDM1A GYG1 GPC1 GLO1 API5 PSMA5 PAF1 MGAT5 CSK CNN2 NFATC2IP BORCS6 ARID1A CSDE1 MED18 THRAP3 CLTA STEEP1 FBLN1 YBX3 RPL5 SUPT16H CIP2A FGF20 TATDN1 METRN SORD PPA1 PELP1 WASF2 PHF6 ACBD3 PARN VARS1 FXR1 HNRNPL ACTN1 MDK EIF2S2 NOTCH3 RPS14 EXOSC1 EEF1E1 DYNC1LI2 DHX36 RPS26 CPSF6 TUBB4B MID1 UBQLN1 GFPT2 COPZ1 RUVBL2 MAP1S NPEPPS CNOT9 CDK1 METTL1 RPS3 CHMP5 DARS1 TMOD3 U2SURP CHMP3 MYH9 PDXK SWAP70 RBBP4 EEF1B2 ATF6B CORO1B CAD WBP11 PSMG1 PPP1R7 TBPL1 TBCB BAX LMNA TWF2 RNF123 MEAK7 COCH STAMBP DHX15 KRT2 POLE3 PHF14 VPS25 HK1 UBE2N IDE ATP6V1A LSM7 PTPN23 PFAS RRAS2 ASPSCR1 HDAC2 CHST14 PSMD3 RPS8 PAPSS1 GBE1 INTS13 RPL22 KIF16B RAB1A ICAM5 STK38 POSTN PLCB3 CAND2 PPIF LMNB1 TRIM25 HSP90B1 RAP1GDS1 TUBA1A SF3B6 CLSTN1 MTHFD1 AHNAK GRWD1 PGK1 ZNF622 EFEMP1 PURB DAG1 TRAPPC6B SETD3 RAB4A RPL13A PPT1 PSME1 RPS25 ITGB1 CMTR1 GCA BTF3 POLR2E ANXA6 PRDX4 KTN1 NMD3 WWOX ALDOA MSH2 MTDH COMP DRAP1 AKR7A2 MYO1C ARPC1B PSMG2 CLPB PRPS2 RPL7 SMC3 GANAB EXOSC7 NRDC MYCBP INF2 MYEF2 PSMB6 PRRC2A DPCD RPL30 UPF2 EIF4G1 HNRNPA1 GNPNAT1 POP7 CAPZA1 GET3 LFNG A2M PPP4R2 RPS17 SF3B1 PSMA3 SF3B3 GNB2 CAPN2 GDI2 PLXNB2 CAVIN1 SNRPD1 HPF1 STAM2 TSLIG3A OSBPL1A AP2A1 METTL3 CAPNS1 HSPA1L DDX5 SMC2 SPTAN1 PSMD2 GOLGB1 RNF20 TBC1D15 SACS TRMT5 CCT6B NFYC RSF1 XRCC1 UPF1 PBK TFCP2 ERP29 TNPO1 PCK2 PCNP CTBP2 RPA2 APP TPM3 NUTF2 TAGLN2 TOMM20 CAND1 GET4 NUDT9 AGL MARCKS WDR77 RPS3A UBQLN4 YAP1 NHEJ1 NUDCD2 NIBAN1 EEF1G UFL1 ACOT7 CSTF3 ZYX SHTN1 SEC31A TMPO CLTB ASCC2 NFXL1 SYMPK QARS1 RPRD1A RUVBL1 ARPC5 ACO2 C15orf40 BECN1 PTPRF EEF1A2 SFPQ FARSA XPO5 GPI INTS4 TXNDC5 TRIM28 TSG101 WDHD1 ARPC5L EIF5A2 TBC1D24 ADAR PLOD3 PPP2R5D ZPR1 POLR3C COL3A1 NUFIP2 ABCF1 HSPH1 AHNAK2 SSRP1 ACTR1A COTL1 STRBP ANXA1 PSPC1 EPHA4 NCBP1 VCL FLYWCH2 UBAP2L MBD3 KARS1 PTGES3 UGP2 PCYT1A PPME1 DTYMK PKM CHMP4B SEPTIN2 PCNA FBXO2 POLD1 PPM1G PFKP TOMM70 VCP UBE2K SNU13 HNRNPH1 TBL1XR1 FN1 BLVRB TP53RK MPG UFC1 NUCKS1 SNRPD3 RNMT NCKAP1 FKBP4 PSMF1 ZC3HAV1 AHSG MVB12A POLR1C RDX COG4 GOT2 KIF2A SNRPF FBXO22 SNRPA HNRNPUL2 THUMPD1 MMP15 ISYNA1 VPS26A UBAP2 LRBA CRMP1 GLMN TAF15 EPHA2 DAZAP1 UBE2S F2 MT2A OLA1 SEPTIN6 CPNE1 GTF2A2 RBM27 ANXA11 PHGDH YWHAZ PDCL3 MED15 JPT2 MIF DR1 GAMT GYS1 CTNNA1 PDLIM7 DHPS RPL29 FLCN RBX1 PRKAA1 COPS7B RO60 WBP2 PIK3C3 TRMT1 ADAMTSL4 PUM1 PPP1CC ATG5 ATP6V1B2 RBBP5 SORBS3 ARL3 PPP1R14B H1-5 PPP1CA DPH5 RTF2 ARF5 SEC24C USP24 PRIM2 TPD52L2 TUBB2A EIF3B ANGPT2 MCM4 THOC5 SERPINA7 ZNF207 NEK9 NXN BCAR1 PAFAH1B1 GC PPP5C EIF4A1 IREB2 RPA1 GFPT1 GAK UBA2 DOCK7 NUP62 PRPF38A PLCG1 RTN3 GRN UCK2 RPS24 VASP SUMO1 NECAP2 IPO13 BTF3L4 VAPA TPR EML4 PTPN11 APIP PFKM UTP15 PRKG1 AGFG1 PPID EIF3K LUM HGFAC VPS52 STRAP DHX57 EIF3I RABGAP1 NME3 VPS33B HMGN1 MTA1 DNAJC17 COL12A1 CPOX CHMP1B MED23 CLUH NELFE CNOT3 CSTF2T PSAP RPL15 NAA50 UBL4A IARS1 GTF2I CCT5 EXOSC6 EZR TPP2 GEMIN5 NONO MET HSP90AA1 CHORDC1 SNX2 HNRNPA3 NXF1 PRPS1 PPIP5K2 WIPF2 SEPTIN9 DCTN2 CBL ALDOC ITIH4 LSM4 SEMA3F NHLRC2 PHF3 SMAD4 PARVB PNPT1 SAP30BP PSMD7 KHSRP CYRIB NUP50 CTBP1 CAPN1 ABI1 CHPF SCLY RTF1 UFM1 PFN1 HNRNPDL NAP1L1 CCDC80 DNAJC7 HTT RPL28 CELF1 ATG3 ADSS2 YWHAQ NCS1 BUD23 CHERP H4C1 XPO7 MRE11 EXOC7 WDR43 NACC1 COPG2 PSMC3 MAP4 CARM1 TRAP1 CHRAC1 CCNK DHX29 ACTR10 CARS2 ADNP TUBB6 RAB7A DST IGFBP4 CHID1 RNASEH2A SAE1 NPLOC4 NCDN CWC27 YLPM1 EEA1 NDUFA8 RPL23A PLCG2 IPO9 GGA1 ENSA YARS1 LTF SDSL EIF2AK2 CRYZL1 ADH5 PACSIN3 PSMB3 PSMB2 SLK EXOSC9 PLP2 VPS4B ELOB AASDHPPT ALDH1A1 MMP2 COL11A1 RPL27A STAT3 RPSA PLOD2 SART3 NME1 SF3A3 HDGFL2 LASP1 PPIL4 ROBO1 PYM1 RTL9 LRRFIP1 EIF3J APRT CXADR ATP5F1A PAM FNBP1L CDV3 CHST11 BORCS5 RANGAP1 EIF3A IGF2R DDX21 CTNNB1 FNTA FUBP3 SHC1 SPR ADK QKI BAG3 TLE1 GIT1 TRMT61A PGM3 NELFA RPS18 POLR1B TIMM13 FAT1 PITPNB CCT6A CORO7 CDC40 BPNT1 PDGFC RPS5 DNAAF10 FAM3C FLII IGFBPL1 BACC1 PACS1 PRDX5 ARB2A LIN7C COPS3 UBA1 UNK NHERF1 UBE2L3 PUF60 TIMP2 NAPA APOB ANP32B AIMP1 GAPVD1 SNX27 MYL6 RNF2 SGTB PPIH MDC1 STXBP3 USP5 GAPDH ADAT3 IGF2BP2 HOOK3 RNF7 LRP1 MTMR9 KRT9 C9 PRKCA DIDO1 EIF2S3 EIF2B4 EPS15L1 SPG21 UBQLN2 DDX23 STX7 SCFD1 RPS6 SNW1 TIA1 KDM4A ELAC2 SIRAL1 NAA25 CAPZA2 MAP2K2 FAS COASY CAPZB AP1S1 TPP1 EPHA7 DCTN4 PPP2R1B RABEP1 KDM3B PPM1A PKN1 PRPF6 SND1 LRRFIP2 EIF4A2 MAPK3 STAM SMARCB1 CIAPIN1 MTOR TCP1 HSPA2 SNX6 RPL12 LDHB HINT1 USP8 KRT5 LTA4H UBE2Q1 PGAM5 EWSR1 PFDN6 PQBP1 C4A PFKL UBE2C UGDH MED25 YWHAG VPS33A USP39 MGMT ATP5F1B CCDC25 RSU1 DDX6 GRPEL1 TXNRD1 PSME2 IGFBP2 NIT1 GSN KNTC1 PSMD11 CHD2 MAP1B SSC5D CHST3 TFG ACLY LSM2 TIMP1 PRPF19 GOLGA3 HNRNPC HNRNPAB GABARAP TXN RAD50 APOH HNRNPH3 RPL10 SDCBP PDLIM5 PSMC2 CSNK2B EIF5B XPOT CWF19L1 FBXL18 DCTN5 POLA1 CORO1A SEMA3D DCTD NCAPD2 DNAJC8 DPH2 OGT LSM6 HSP90AB1 DDX17 SEC24B SMU1 LYPLA1 TM9SF3 GALC IQGAP1 NOLC1 APOE BZW1 RPL35 PLAT PSMC1 CUTA PPM1F RPL4 BAZ1B DPP9 USP11 UBTF LIMS1 GBA1 CSTF2 RNH1 PPCS NIT2 ITIH3 RBM4 TCERG1 LAMB1 MAP2 PSMD8 B3GNT5 AARS1 OGN PKN2 RPS7 RPS19 PA2G4 MACROH2A1 CCDC43 RAB3GAP2 POLR1A PTP4A2 PRPF8 SNX5 MVB12B BUD31 HNRNPD CAPN7 PFDN5 CCT2 SNRPD2 EIF1AX SNRPB2 NME1-NME2 ITPA WDR36 CASP6 LTBP3 PAFAH1B3 SPIN1 STAT6 PAK2 EHD1 ILKAP SMYD5 SPAG9 FAM50A STXBP1 VPS26B SRSF6 DSTN RSL1D1 SRC CNOT7 AVL9 CKB RPS6KB1 C7 PSAT1 UBE2T RBBP7 S100A4 SLTM POLR1G KHDRBS1 TALDO1 CLIC1 CDK5 RBM12 PANK4 SH3GLB2 STMN1 ZNF428 RPS13 FKBP5 POLR1D ADAM10 PDCD6 CPSF3 PLPBP SMC4 HBA1 EIF4E WARS1 MDH2 PARK7 ARHGAP12 AP2B1 THOC6 ITIH2 LDLR KRT1 ANG VAPB OXR1 CCAR2 BMP4 PTK7 TGFB1 SLC1A5 NOL6 CDC42 LNPEP EIF4G2 NT5E FAF1 QSOX2 HDAC1 PGLS TKT MED20 SNAPIN SHMT2 NAA20 OGA ARHGAP17 PPAT FLNC ELOC SRM HSPG2 IFT27 CD2AP NLE1 NEBL ABHD17A UBE2O UBA3 QDPR ARHGEF11 GNB4 MCTS1 TLN1 PDS5B ACTBL2 C3 CLIP1 WNT16 EEF1D TOR1B BOLA2 TUBGCP2 UMPS PDCD6IP MTPN TAB1 RPL18 RECQL PFDN4 GPHN OSBP HNRNPA2B1 ABCF2 NT5C2 TARDBP RRP12 LARS1 NUP214 ADGRE5 SNRNP200 GSTP1 HDGFL3 ASH2L GCFC2 ZRANB2 HK2 PSMB4 HSPA13 IGF2 CUL3 ASRGL1 NUDT21 TOLLIP GMPS EIF4E2 EIF2B3 SKP1 VWA5A DNMT1 EMG1 MMP14 RANBP1 NIBAN2 VAT1 WDR1 VPS35 TFIP11 MMP11 BMP1 CCAR1 MAP2K1 MYH14 RPAP3 CD9 VAC14 PRIM1 BZW2 TK1 DCTN1 RANBP2 UFD1 TSC22D2 TTC27 RBM8A VPS26C PLAA PAXX SMG9 FSD1 DYNLL1 HIKESHI WFS1 MAPT RRM2 DNM1L KIF1A ATP6V1D CLASP1 MTAP ILF2 FJX1 HBB TOP2A AIFM1 RPL21 PTK2 ARL8A AP3S1 PLIN3 GTF3C4 ACTN4 RPL18A TUT4 TRMT6 TRA2A SKIC8 HAGH PATL1 IGF2BP3 DEK TUBA4A RPS9 BAIAP2L1 NSF COPS5 PITPNA SHMT1 RPL27 BAG6 CBX5 DYNC1LI1 NPM1 HSPA5 STRN3 BOP1 CMAS LRRC57 ADISSP CNDP2 DDX1 GNA11 CHMP4A RPL24 JPT1 PSMC4 ANKMY2 LGALS1 FARP1 SUPT6H IWS1 LMNB2 ITIH1 RPL19 XRCC5 POLA2 COPB1 TBCC AHSA1 SEPTIN7 SAFB2 IGF2BP1 ESD ARL6IP1 GSTO1 SRA1 CCDC22 ARFIP1 GIPC1 STAT1 HS1BP3 HLA-A CAB39 ACTC1 ZFAND1 PPP2CA AHCYL2 NUBP2 RCCD1 TUBB RPLP2 ATIC SF3B4 CASK COL5A1 FRG1 METAP2 TMA16 ANKRD40 FEN1 LRRC20 ACAP2 HSPA8 DNAJB4 EXOSC4 LPP ST3GAL2 METAP1 PHACTR4 TGM2 DPYSL5 SEC23IP IDH1 DYNC1I2 LGALS3 STRN ETF1 MORF4L2 ALDH9A1 GLRX3 AP1S2 RPLP0 PDIA6 DCTN3 PSMA6 SRI DHX16 TRAPPC3 DNAJA2 ANXA5 LYPLAL1 DDI2 PCM1 ANXA2 LAMB2 FMR1 DUSP3 ZFR EIF3D DNM2 SH3GLB1 FXR2 ATL3 PLG VIM TCEA1 DHX9 GPS1 DDX3X DUSP12 SHPK VPS16 GLA NASP DDAH2 ADSL GNB1 UCHL1 DCXR NOP2 DIS3 ARF4 RAP2B TRIO PGD H3-3A PDCD10 HABP2 OTULIN STK24 CLU DACH1 HMCN1 FBL AKAP12 GARS1 USP48 VTN AP1M1 IPO7 RTBDN TPT1 PCOLCE EIF5 COMMD6 HSPD1 G3BP1 ADRM1 USP14 CBX3 EDF1 EFHD2 PPA2 ECHDC1 KBTBD11 TOP1 COPS6 RPL17 PSMB7 RPS16 EXOSC2 LRRC47 HIP1 SERPINF2 SUGT1 RABGGTB LANCL1 PLS3 DCTN6 POLR2L G3BP2 CAT PSMA7 SDF4 PUS1 GRHPR FSTL3 EFHD1 GGH SMC5 GNAS OGFR DCUN1D1 UAP1 KPNA3 ANGPTL4 TXNL1 HGH1 TGFBI COL1A1 UBA6 TMA7 ROCK1 LUC7L STAT5B TKFC ISOC1 ATXN10 CSE1L ELP2 PSMB5 TBCD RPL36 CDC123 ACAT1 MBTPS1 CUL2 COL6A1 COIL IRF2BPL L3HYPDH ENAH PRP4K RPS20 GSTK1 RIOX2 MASP1 CAMK2D RALBP1 EIF3F MAPK14 AKAP8L KLHDC4 CYFIP1 ARHGAP1 RMDN1 MFGE8 ARPC4 CMPK1 MDH1 IPO4 LARP7 SPAST PCBP2 CFL1 ATXN2L HP1BP3 RAC1 CHMP1A TFRC GTPBP1 SERPINB6 PREP MRI1 RCC2 DENR ISG15 AFDN WDR47 SH3PXD2B MED4 HGS GLG1 SUPT4H1 USP9X SMARCE1 RCOR1 IMPA1 RCC1 HMGA1 U2AF2 TTC1 NSFL1C PSIP1 NOP56 FHL2 CSRP2 NDRG3 COL5A2 TNPO3 DKK1 EPN1 EIF3L PRKACA NEO1 PAIP1 PDAP1 NEDD1 LUC7L2 RAVER1 PPFIA1 DCK BSG XRN1 BABAM2 CS UBE2E1 PRRC1 SRP72 CLASP2 NUP93 LUC7L3 MAP7D1 EIF3E CUL4B ZW10 TRIM47 IGFALS SMC6 PAICS FASN CUX2 USO1 MARS1 PSMD6 PIN4 ARFGAP3 ETFA CUL4A ARID3A ACTA1 CAST GFUS ACACA MBNL1 FSCN1 PPFIBP1 ESYT2 PSMC5 GNAI2 BAG2 RBM3 PYGB RPL13 CHEK2 GINS1 DBNL PRPF40A PRMT1 ENY2 JUP MYG1 ADGRL2 UBE2V1 EXOSC8 CC2D1A PGAM1 PM20D2 MOV10 NAGK COPS4 NHSL1 EIF4G3 CTPS2 SEC13 UACA TBCA SNX1 THOP1 SNRNP70 OXSR1 WDR13 CAP1 ARL2 POLR2H HNRNPR PSMD13 POLR1F ABRAXAS2 MORF4L1 PRKAR2A NAMPT SRPK2 DIPK2A RBMXL1 PRCC PRDX6 PPP6C PUS7 PAAF1 ABR DDX27 ILK UBR4 NRG1 CCDC6 YKT6 NARS1 RPL3 TRIM33 SUPT5H ERH DRG1 KIF5B FLNA ZNF326 DOCK1 KPNA2 RNASE4 RPS11 RRBP1 KIF4A QTRT1 PPP1CB LUZP1 LCMT1 RPL9 PSMD1 P3H1 COPS7A LONP1 TBC1D9B ASMTL ARIH1 CDK5RAP3 SMC1A HSD17B4 PABPC4 MYO18A PPM1B AFP AGO1 SEPTIN11 A1BG DDB1 ABCE1 PAFAH1B2 ANKFY1 CHD4 COPA PIN1 CTPS1 SPAG7 RACGAP1 UCHL5 LSM12 CCN2 SERBP1 TBC1D5 FUBP1 CRK H1-0 DBN1 DYNC1H1 RPS15A RIF1 ECHS1 C11orf68 IAH1 POTEI MVD MMP10 TIAL1 FTO COPG1 UBXN4 GNA13 USP7 PGM1 PCOLCE2 GPC3 SEMA3C GNE EML1 ARHGEF7 ACTL6A RFC2 DNAJB1 NMT1 DCAF7 DYNLT1 MCMBP POLR2A HSPB1 MCM2 RPL14 HMGB2 UNC45A PRPF4 TPI1 RAB5A GALNT16 TAOK1 STARD10 DPYSL4 HSPA4 PPP1R8 NCAPG RARS1 NRBP1 PRMT3 GGA3 SMAP2 XRCC4 RPL10A FARSB GDF15 IRGQ TMEM132A ZC3H15 GMPR2 DIABLO VPS36 CLEC11A HNRNPLL RHOA OTUD6B TCOF1 MGAT1 OSBPL11 UBE3A CHAMP1 CIAO3 PSMD4 CCDC124 MICAL1 SCYL2 NUP54 EFTUD2 RPL11 PCBP1 AP1B1 EPRS1 SMS PTPRZ1 PSMA1 B4GALNT1 CNOT1 MYADM ABI2 GTF2F1 ERRFI1 TGOLN2 INPPL1 FKBP3 CERT1 ARMC6 THOC7 RAB3GAP1 COL6A2 KLC2 ARPC3 CSTB HSPA9 EML3 FAHD1 VTA1 PFDN1 ELP1 APEX1 EIF4H SERPINE1 ACTR2 RABGGTA PTPRS HSPE1 WDR5 STIP1 BCLAF1 PSMD12 RAE1 AIMP2 PYCR3 PDLIM1 LCAT WDFY1 RANBP3 PRDX3 PRKAR1A ST13 SNX3 RPRD1B VBP1 AMPD2 HIBCH NUCB1 CNOT4 BROX NUP205 PAPOLA CA11 GNAI1 GPALPP1 SGF29 ACP1 RNPS1 FIS1 RUFY1 AP3B1 HAT1 WASL CRIP2 GNL1 TARS1 POP1 CCDC50 RPL7A HERC4 HMGCS1 NELFB PDS5A SNX17 RTCA HSPA14 MSH6 POLR2B MARCKSL1 BNC2 ANK2 COL18A1 SEC22B SMARCC2 CCT8 PWP1 WDR48 LSM8 GPD1L PABPC1 STX2 AK2 PRKAG1 AP3D1 GDF11 NAA15 GSPT1 TP53BP1 SERPINH1 DNAAF5 CHEK1 SRSF7 YTHDF2 GNAI3 FLNB NANS EHD4 EEF2 MAGEA4 PSMC6 LZTFL1 SRRT RPIA HMOX1 GMPPB CFL2 ARHGDIA FUS THBS1 EXOSC5 RBM10 F5 WDR45B KNG1 LYN ADAMTSL1 XRCC6 EGLN1 HADH PICALM EP300 FGG CRYZ ESYT1 BLVRA TDP1 CPD ZMYM3 FNBP1 USP10 NCOA5 MACF1 PARP1 VPS37B AK1 VPS28 RRP9 ZC3HAV1L CDC42BPB GGPS1 CXCL3 SKIC3 ARL8B TBCE NUCLEOLIN SYNCRIP TMF1 LRRC40 OPA1 MYH10 RPL6 YWHAE EPB41L2 HEATR5B THYN1 DDX46 CSRP1 LTBP4 KIF11 PLS1 GSTM3 MRTO4 AGRN RPS2 SARS1 GIGYF2 DIAPH1 IGFBP3 SMARCC1 PRNP RPS21 TUBB2B HMGB3 PNN USP15 RTRAF COL6A3 C1QL4 TRMT112 SEPHS1 HSPE1-MOB4 CORO1C MTMR6 TWF1 FN3KRP ATRIP AAR2 DNAJC9 MAVS BDNF DTD1 ILF3 SNX9 SRP9 RNF25 UROD LRPPRC RAN TSN PTGES2 EIF2A TES RELA KLC1 TRA2B BRK1 ARFGAP2 CYCS SRSF3 CTSV RAB21 PRDX1 RPS12 THBS3 CAP2 F10 CLIC4 AKR1A1 RBM25 CNP MINDY3 NUDC COMMD3 XPNPEP1 RHOC TGFB2 RTN4RL1 DDX39B EIF3M IRF2BP2 CARS1 SERPINF1 AP1G1 PACSIN2 PBDC1 CDC37 SNRPA1 ELMO2 MED11 PPP2R1A TBL3 PALLD CENPV WDR82 VRK1 LRRC59 EEF1A1 PSME3 XPO1 UBFD1 COL1A2 ALB CTDP1 ATP6AP2 MAPK1 MSN SAC3D1 ENO1 CPSF1 PYGL ATP6V1H RPL8 SEMA4C SHOC2 ME2 GALK2 DNAJA1 PEF1 EDC4 PPP4R3A SGTA NUP155 BUB3 PDRG1 CLTC GCN1 CCT4 KPNA4 GART ARCN1 TSNAX ITCH BCCIP ACAT2 UBE2R2 CTSB NSMCE4A GSK3A TPD52 GTF2F2 RPL23 ETFB EIF2B2 APLP2 CDC73 TENM3 THOC1 EXT2 NUDT3 CBFB ADAMTS7 SUB1 HDGF PGGT1B CCT3 EIF2B1 RAB5C EIF3G SMG1 SARNP NUF2 ACTR3 NOP58 TUBB3 ARPC2 TRIP12 PRRC2C TBC1D13 LEO1 UBE2I FN3K HEXIM1 HSPA4L MAPRE1 MRC2 EIF4A3 PXN DUT ECPAS SRSF1 ROCK2 RBMX QSOX1 SRRM2 CCT7 NCAPH PRPSAP1 TSSC4 SNX12 AKAP8 CBX1 RPL35A RGN NAE1 LOXL2 ORC2 RPS4X GPRIN1 HMGB1 CPSF7 TIPRL RBM39 TXLNA SRR ST6GAL1 UBE4B PPIB PRMT5 NUDT5 OLFM2 LAMA5 TIGAR COPS8 GTF3C3 MPHOSPH8 SEC23A MATR3 APPL1 SMARCA1 SNRNP40 CUL1 PAK4 UBE2Z PLOD1 ELAVL1 AIDA TP53I3 PTBP1 NSUN2 LSM3 SMAP1 VPS29 DLD BASP1 DLG1 HUWE1 SMARCA5 EIF3H ABHD14B GASK1B RBM17 HARS1 SMARCD1 SERPIND1 SERPINC1 MAT2A ATG16L1 RTN4 AGO2 PPP1R12A SAAL1 RAP1B MED1 RPLP1 PSMD5 PPP2R2A MANF SBNO1 APLP1 LAP3 HNRNPF BRD4 TFPI CLINT1 CNBP NUDCD1 RAB6B CRYL1 SNRPE PPWD1 RACK1 MAPRE3 PRPF31 BAIAP2 VPS13C CUL5 MTREX NPM3 CKMT1A IPO5 MPRIP MCM7 SSB MCM3 SBDS COPB2 RTCB CTTNBP2NL WDR18 NELFCD NAA10 KRT10 DNPEP SEPTIN8 CDK2 SRP14 RAD21 MON2 ATP6V1E1 TTC5 PPP2R5E DPYSL2 CAPRIN1 COL2A1 AAK1 CMC1 SDHA KPNA6 MVP DDX18 PCID2 MTA2 ZNF706 ERI3 ALDH7A1 SAFB RPUSD2 GALK1 PES1 UBLCP1 GTF3C5 MOB3A ACAA2 SNF8 COPE EIF6 PRKDC ACIN1 WDR89 SZRD1 FAM124A CIAO1 WDR70 SRP68 CRKL UTRN CD81 SF3B2 QRICH1 PMM2 PIK3R1
